Source: Rummagene, which extracts columns of genes from supplementary tables. Genes are given as human symbols even where the study used another organism, and not in the table's order.

Genes (11): IL10, IL15, IL17A, IL18, IL2, IL22, IL3, IL4, IL5, IL6, LIF
Column: v1.xml-Table_2-Cytokines

Paper: PMC3683386
